Source: Rummagene, which extracts columns of genes from supplementary tables. Genes are given as human symbols even where the study used another organism, and not in the table's order.

Genes (6): GCLC, GLRX2, GSTO2, PRDX4, SOD2, TXN2
Column: v1.xml-Table_4-Population_andGene

Paper: PMC4060265
